Paper: PMC11091634
Source: Rummagene, which extracts columns of genes from supplementary tables. Genes are given as human symbols even where the study used another organism, and not in the table's order.

Column: jhd-13-jhd231516-s001.pdf-1-Unnamed_0
Genes (6): FAN1, LIG1, MLH1, MSH3, PMS1, PMS2
